Paper: PMC6089879
Gene lists read by software from the paper's tables and supplementary files (Rummagene). Names were converted to human gene symbols, whatever the organism studied; row order is not kept.

Column: 41408_2018_115_MOESM1_ESM.docx-0-Unnamed_0
Caption: Console software and Transcriptome Analysis Console (TAC) version 3.0 software (flowchart in Supplementary Figure **S1**)  Supplementary Information
Genes (10): ASXL1 DNMT3A EZH2 RUNX1 SF3B1 SRSF2 TET2 TP53 U2AF1 ZRSR2

Column: 41408_2018_115_MOESM1_ESM.docx-3-Gene_symbol
Caption: Console software and Transcriptome Analysis Console (TAC) version 3.0 software (flowchart in Supplementary Figure **S1**)  Supplementary Information
Genes (12): ARHGEF17 C1QTNF4 EGFL7 GNAI1 GRIK5 HOXA9 KRT18 MAP3K15 NECTIN2 PTK7 PXDN TGFBI
